Paper: PMC11829113
Source: Rummagene, which extracts columns of genes from supplementary tables. Genes are given as human symbols even where the study used another organism, and not in the table's order.

Column: CNS-31-e70236-s002.pdf-0-Gene
Genes (56): GCNA FHIP2B ABCC5 CLN3 CBY1 CLCA4 DUSP5 BORCS5 CELSR3 DHX32 ARHGDIB CD84 ASGR1 DLST CSF2RA FRMD8 DRD2 AMER3 DDX46 CITED2 FBXL20 ACVR1B CDK9 FCHO2 EIF2B2 COMP ELP1 CHST11 CPEB2 GALC SPMIP5 DTX3 GABRE COL19A1 CCL19 CDC42 ELF4 FBXO21 DCN CEACAM19 EPC2 DNAJB12 CAMK2B DNAJC3 AARS2 BMPER DPH7 ADAM11 FMR1 BRD9 CYC1 CPNE9 B3GAT2 EVI2B DDX23 C1GALT1

Column: CNS-31-e70236-s002.pdf-0-Gene_1
Genes (51): CYS1 EMILIN2 ANAPC4 AADACL3 ASPHD2 DLAT BRCC3 ERG ENDOD1 BCAS1 AXIN2 CD3D ANKRD13C CD320 CHRM5 CCDC160 ADM COX7A2L CCDC40 CBLL1 CPLANE1 C14orf132 EMC10 CES4A AK2 CXCL6 C5orf58 CXXC1 CYP11B1 BBC3 EIF2AK1 ANKRD18A BCLAF1 ASB16 CRY2 EPCAM CDCA3 CALCOCO2 CREBBP C1orf35 CHAF1B BOP1 CPT1A CORO1C CYP2B6 BCO2 ASXL1 CCNG2 ERH DHFR ALDH3B1

Column: CNS-31-e70236-s002.pdf-1-FAM215A
Genes (43): HMGCS2 LEFTY1 H1-7 KLF14 NAALADL2 N4BP2L1 LTA KIF21A HOXB13 ITGA5 KCNK5 LGALS3BP LLPH MTTP FBXO38 KHDRBS1 MB21D2 MPIG6B MICAL1 IL9R IL10RB KDM5B FHIT LHFPL5 KCNK15 ING4 GET4 NCOA6 FKBP4 LILRA1 JADE3 KRTAP4-12 HDGF KRTAP10-10 KANK4 GYPC KDR LRFN3 LRRC63 LRFN4 LTBR FUNDC1 GLRX3

Column: CNS-31-e70236-s002.pdf-2-PCDHA11
Genes (57): YPEL4 TRMT9B POLN PRAG1 SLC43A1 RHOC SREBF1 REPS1 TRAM1L1 RAI2 QKI SYNE1 ZNF148 RARA SYNDIG1L SUPV3L1 ZNF324 ZDHHC3 PGP ZNF133 SEMA3C RRS1 ST3GAL2 ZNF605 TTC17 SHISA8 ZFPM2 TTN SELENOO SMIM14 PIGP RAPSN USP4 ZNF655 TAF5 SMYD4 SBDS RESP18 PER1 PRKAB1 URGCP POLR3A PNPLA4 ZNF563 TMLHE ULK3 TARBP2 SMOC1 VPS13C TEAD3 SDR16C5 TSPAN5 TAF15 TAGLN2 ZFHX3 WDR81 PLEKHM1

Column: CNS-31-e70236-s002.pdf-2-NFKBIL1
Genes (53): OR4D6 RTN4R OR5L2 SMAD7 SETMAR PPIC PHF12 PER2 NUP93 PTPDC1 SSTR3 SLC19A3 SNAPC4 SLC16A1 RBM5 PHKB NR2C2AP NKX3-1 SCAP OR2H1 NOS3 PPOX SCGB1A1 OTUD6A SLC46A1 REXO2 RHPN1 RFX3 SYDE1 OR10A2 NOXA1 SSB POLR2A SHOX OTUD1 SERPINA6 RNF126 SEPTIN10 OR2T6 OGFOD1 PRR13 PRM2 SLFN5 NSD3 PA2G4 SLC8A2 SPEG SFN NPHS2 PTOV1 PCLO RNF19A SCN2A

Column: CNS-31-e70236-s002.pdf-3-Gene
Genes (56): CLN3 COMP COL19A1 CALML4 ADAM11 COL11A2 ATG4B AMMECR1L CBY1 ABCC5 ASIC2 CAD AKT2 ATAD3B NICOL1 CDC42 SPMIP5 BAZ1B CCDC86 ATP2C1 CITED2 CDK11A CDC25B BRICD5 CEACAM19 BAZ2A CNPPD1 AKAP17A BBS10 CMIP ALKBH1 ANKZF1 CLK2 AIDA COQ3 CALCOCO1 ASGR1 ADAMTS7 CCNL1 ANKHD1 ARIH2 AARS2 ADGRG6 BRWD3 CDK5RAP3 ATF6 AGO2 BORCS5 ATL2 CNPY4 AP5Z1 CD84 AGAP5 ACSL4 ATP6V1D CDHR3

Column: CNS-31-e70236-s002.pdf-3-Gene_1
Genes (53): CENPK BGN CTNNA3 CCL25 ALPP CASP8 CCDC40 BANF1 DEFB132 DOCK9 CCNB3 COX4I2 CASZ1 EIF5AL1 DEFB135 COQ7 COL1A2 ZFTA CD3D BCL2L13 CTDNEP1 DKC1 CREBBP BMP10 AP5Z1 CYP2B6 CALCOCO2 ART5 DDX51 BRD8 ATP10B CSTF3 CALCA ANAPC4 CWC15 DPRX DDX42 CD47 ENDOD1 B3GNT7 C1QBP ARL9 IFT38 DMAP1 ATAD3C AADACL3 BAG6 AP4S1 BRPF3 DHX33 BMF ATL3 DEFB124

Column: CNS-31-e70236-s002.pdf-4-CPEB2
Genes (49): E2F6 DHX32 FBXO15 DDX23 FBXL20 EDC3 DMXL1 CRYGS IL2RB GEMIN7 ILF3 FAM193A DLST DPH7 DMWD ENOX2 EIF3M ESPL1 EZH1 FEM1C DIP2C EPCAM DUSP5 GYS1 DAB2IP FAM76B CYTL1 IL13RA1 GSE1 GTF3C2 HENMT1 ELP1 FBRS CPNE9 DRD2 ECHDC1 HYCC1 ELP6 GRN DERL3 DAP3 FMR1 FNBP4 HDGFL1 GFPT2 GABRE FAM174B HIPK1 GMPS

Column: CNS-31-e70236-s002.pdf-4-EPCAM
Genes (43): ERH FAM114A2 KDM2A HTATSF1 LRRC63 FFAR1 KLHL18 GOLGA6L10 KRT78 KBTBD4 KRTAP4-12 LTA MAK16 INTS13 EPHA3 HMGB2 LPIN3 FLT3LG GATD1 LYPD3 LARGE2 MLLT6 MFAP4 GPR25 KCTD7 GDF7 HRH4 KRT15 MRFAP1L1 EXOC1 KDR KRTAP23-1 MIOX MARCHF11 LYPLA2 HMHB1 ERP29 HYDIN IL9R MRGPRX4 IFT88 IFNL2 LTBR

Column: CNS-31-e70236-s002.pdf-6-ISY1
Genes (45): KIAA2013 MCTS1 NEIL2 MXD4 MRPL49 MSANTD2 MTRF1L KHDC4 MIS12 MAP6 JRK MICAL1 LHX8 MED13L MFHAS1 KLHL3 MBTPS2 MYO5C LAMA5 MXD1 KMT5B MICA KDM2B MRPL39 LRRC58 MEX3C NDUFV3 NDUFA2 KYAT3 LARP1 NELFCD MAN2C1 MALT1 MED12 KCTD10 MNS1 KMT2B NCLN LAMTOR1 MLLT10 METTL16 MED1 ITGA5 NCK2 MUC20

Column: CNS-31-e70236-s002.pdf-6-NAT14
Genes (53): SUGP1 RAC3 PAX9 OR4D2 SSRP1 POLE2 SEPTIN10 SLC44A5 SLC25A39 COXFA4L2 SHOX RNF19A RORC RETNLB TCF20 SCGB1C1 NIFK SLC52A3 TCF15 TAS1R1 PHLDB1 OR11A1 NUDT19 OR1J4 REXO2 STK35 SOX18 POLRMT PLEKHG4B PSEN2 RNASE13 PEX12 PRM2 NOC4L SPINK2 NEURL4 PTMS TAAR8 RGR PAF1 STAMBP SRC PAIP2B NEDD4 SNAPC4 TBC1D28 SIX5 PICALM SPRR1A TBC1D22B SEC16A OR52W1 OR2B11

Column: CNS-31-e70236-s002.pdf-7-NOL10
Genes (21): PHGR1 NRF1 NTM NUP43 P3H2 POLDIP3 NXF1 POGK PNISR ORC2 PHACTR4 POLG2 NTN5 PILRA NOL11 PER1 PIGP NXPH3 NUP155 NUTF2 PLEKHM1

Column: CNS-31-e70236-s002.pdf-7-TDRD10
Genes (21): USP21 TIMM29 TFF1 TMEM72 ZBTB7C CDC50B ZNF395 ZNF736 TFDP2 ZFP62 TMEM182 TRPM5 UBXN4 LYSET ZNF768 ULBP1 TXNDC16 TMA16 TTI1 TM9SF1 TEX44
